Paper: PMC8000617
Source: Rummagene, which extracts columns of genes from supplementary tables. Genes are given as human symbols even where the study used another organism, and not in the table's order.

Column: pathogens-10-00300.nxml--Gene
Caption: AceQ qPCR SYBR Green Master Mix (Vazyme). Primers were obtained from GENEWIZ, Suzhou, China (**Table 1**)  Primers used for quantitative real-time PCRIFN-βCARMA3STINGTBK1IRF3BCL10β-actin
Genes (5): BCL10, CARD10, IRF3, STING1, TBK1
